Source: Rummagene, which extracts columns of genes from supplementary tables. Genes are given as human symbols even where the study used another organism, and not in the table's order.

Genes (9): CD33 IL3RA CD70 TNFRSF17 CD22 TNFRSF8 CLEC12A CD19 CD7
Column: 12935_2024_Article_3479.nxml-Table_2-Antigen

Paper: PMC11370086
